Gene lists read by software from the paper's tables and supplementary files (Rummagene). Names were converted to human gene symbols, whatever the organism studied; row order is not kept.

Genes (9): CHGA DPAGT1 GRID1 JAG1 KIF9 NFASC SMARCA4 SYP TET2
Column: nihpp-rs3464475v1.nxml--Gene
Caption: 36B4CHGASYPPax5Pbx1NFASCJAG1SMARCA4KIF9GRID1DPAGT1NrCAMTET2

Paper: PMC10760218
